Paper: PMC9760869
Source: Rummagene, which extracts columns of genes from supplementary tables. Genes are given as human symbols even where the study used another organism, and not in the table's order.

Column: fmolb-09-1077968.nxml--Downstream_target_of_miRNA
Caption: information about the roles of miR-671 in different cancer cell lines is shown in **Table 1**  Function of miR-671 in cancer cell lines (Arrows indicate the effects of changes in the expression of mentioned genes (either endogenous or exogenous). ∆: knockdown or downregulation, MPP+: 1-methyl-4-phenylpyridinium)SMAD4InhibitionKLF12CTNNBIP1EGFR-HDAC5 & HIF-1αFOXM1C8orf34-as1 and MFAP4CDR1asMMP2STAT3TRIM14SMAD3NFIAAPCFGFR2TUFT2SMARCB1
Genes (13): MMP2 EGFR SMAD4 APC FOXM1 TRIM14 SMAD3 STAT3 CTNNBIP1 KLF12 SMARCB1 NFIA FGFR2
